Paper: PMC9033801
Source: Rummagene, which extracts columns of genes from supplementary tables. Genes are given as human symbols even where the study used another organism, and not in the table's order.

Column: 41598_2022_10508_MOESM1_ESM.xls-TableS1-Table_S1_ferroptosis-related_genes
Caption: abstract 14,056 lncRNAs and 259 ferroptosis-related genes (driver: 108, suppressor: 69, marker: 111) (Table **S1**)  Supplementary Information
Genes (240): RGS4, TRIB3, TUBE1, PLIN2, YY1AP1, TF, ALOX15B, EIF2AK4, KRAS, HAMP, AKR1C2, LURAP1L, HSF1, SCD, PRKAA2, TGFBR1, STAT3, BAP1, MAPK9, ISCU, DRD4, EPAS1, LONP1, HNF4A, HELLS, OTUB1, PTGS2, PRDX1, BMAL1, MAFG, PANX1, SLC40A1, GCH1, TXNRD1, CHMP6, BID, CDO1, HIF1A, TLR4, SNX4, KLHL24, WIPI1, SELENOS, HSD17B11, SLC2A1, ABCC1, VDAC2, ATG16L1, ATG7, HBA1, AIFM2, LPCAT3, CS, DUOX1, CA9, CAV1, DRD5, IFNG, SLC38A1, RB1, EGLN2, FTMT, GABPB1, IL33, CYBB, PIK3CA, ATG13, SRC, DUOX2, TP63, ZFP36, FANCD2, PLIN4, DNAJB6, HRAS, TSC22D3, SLC1A4, DDIT3, SLC2A3, IL6, GPX2, SIRT1, SQSTM1, GOT1, SP1, IREB2, FLT3, HSPA5, GCLC, STMN1, SLC1A5, NOS2, RPL8, CISD2, CISD1, ASNS, VLDLR, ACSL4, NOX3, TFRC, PRKAA1, ATM, ARRDC3, ALOX12, MAPK1, NCF2, SRXN1, MYB, TP53, EIF2S1, JUN, LAMP2, ENPP2, MT3, SLC2A14, ALB, ULK1, PML, AKR1C3, MAP1LC3A, CARS1, G6PD, CHAC1, PCK2, BACH1, GPT2, ZFP69B, ELAVL1, SCP2, FH, CXCL2, NRAS, FTH1, SETD1B, HMGB1, NNMT, MUC1, CBS, ACO1, MTOR, WIPI2, CEBPG, ATP6V1G2, SOCS1, SAT1, ATF4, LPIN1, GDF15, EMC2, CDKN2A, STEAP3, AKR1C1, DUSP1, TFR2, CHMP5, ATG5, ACVR1B, ANO6, MTDH, GPX4, NGB, ATP5MC3, IDH1, RELA, PEBP1, HMOX1, HSPB1, NF2, CAPG, KEAP1, BRD4, GABARAPL1, MAPK3, ANGPTL7, ACSF2, ALOXE3, TFAP2C, PROM2, NOX4, RIPK1, MT1G, MAPK8, SLC3A2, SLC2A6, ATG4D, UBC, GLS2, NFE2L2, ATG3, OXSR1, XBP1, BNIP3, DPP4, FBXW7, ACSL3, PSAT1, NOX5, ATF3, ALOX5, EGFR, PRDX6, JDP2, MAPK14, TNFAIP3, HERPUD1, HAVCR1, NFS1, SESN2, NOX1, NCOA4, TXNIP, DDIT4, RRM2, FADS2, MAP3K5, PGD, SLC7A11, AGPAT3, HIC1, NQO1, CD44, AURKA, ZNF419, ALOX12B, YWHAE, MIOX, ALOX15, PHKG2, FTL, SLC2A8, GABARAPL2, VEGFA, SLC2A12, ZEB1, BECN1, CDKN1A, ULK2, SLC7A5, HILPDA, TMBIM4

Column: 41598_2022_10508_MOESM1_ESM.xls-TableS1-Unnamed_2
Caption: abstract 14,056 lncRNAs and 259 ferroptosis-related genes (driver: 108, suppressor: 69, marker: 111) (Table **S1**)  Supplementary Information
Genes (240): CAPG, ACSL4, DUOX2, RPL8, SLC3A2, CISD2, GPT2, TXNIP, RRM2, SOCS1, SCD, WIPI2, PSAT1, CDO1, MTDH, PRDX1, ALOX12B, JDP2, SLC7A11, ULK2, SAT1, ASNS, CEBPG, NNMT, TAFAZZIN, MUC1, FANCD2, ACSL3, BNIP3, NOX4, ALOX15, TXNRD1, BMAL1, AIFM2, ARRDC3, TRIB3, ATG13, SNX4, STMN1, PLIN2, ANGPTL7, HILPDA, GABARAPL2, FH, SRC, GABPB1, TSC22D3, ATP5MC3, TP63, TFR2, CHMP6, HAMP, SETD1B, NFE2L2, FLT3, MAFG, BRD4, KEAP1, ALOX5, BACH1, TFRC, ZFP36, CARS1, ENPP2, NOX1, SLC1A5, MYB, HSPA5, MAP3K5, PTGS2, SLC2A1, SLC2A12, DDIT3, MT3, IL33, GCLC, GPX2, ANO6, PCK2, ATG16L1, CBS, NOX5, ATG5, PANX1, NOS2, HRAS, ULK1, PML, CHMP5, MIOX, ALOXE3, CDKN2A, PLIN4, VEGFA, HSF1, AKR1C1, HNF4A, ELAVL1, ABCC1, IL6, GABARAPL1, SLC2A3, RELA, HSPB1, NCOA4, HMOX1, ATP6V1G2, ALOX15B, HIC1, TUBE1, FTH1, LPIN1, PROM2, NRAS, NQO1, SELENOS, NCF2, EPAS1, ZEB1, DPP4, SP1, PEBP1, YY1AP1, GCH1, TF, DUSP1, MTOR, ZNF419, PGD, CDKN1A, ALOX12, SCP2, FADS2, PRKAA1, DNAJB6, RB1, ALB, HSD17B11, SLC2A8, SLC38A1, EMC2, DRD4, ATG7, IREB2, GOT1, UBC, ACVR1B, LONP1, FBXW7, SESN2, EIF2S1, ATF3, CYBB, LURAP1L, WIPI1, AKR1C3, HBA1, GPX4, IFNG, AGPAT3, RIPK1, ISCU, BID, LAMP2, G6PD, FTL, HMGB1, ATG3, CA9, SLC1A4, CAV1, TMBIM4, AURKA, OTUB1, KLHL24, XBP1, SLC7A5, ATF4, VLDLR, MAP1LC3A, SRXN1, HIF1A, CHAC1, EIF2AK4, SLC2A6, AKR1C2, CISD1, CD44, SIRT1, PRDX6, MAPK1, DDIT4, IDH1, GDF15, CXCL2, CS, HELLS, ACO1, SQSTM1, ACSF2, ATM, DRD5, KRAS, MAPK9, VDAC2, NF2, JUN, HERPUD1, ZFP69B, OXSR1, LPCAT3, STEAP3, SLC40A1, NOX3, GLS2, ATG4D, MAPK14, BECN1, YWHAE, NGB, PHKG2, PRKAA2, MAPK3, TGFBR1, BAP1, DUOX1, RGS4, STAT3, TFAP2C, PIK3CA, MT1G, EGLN2, TLR4, TNFAIP3, MAPK8, EGFR, TP53, FTMT, NFS1, SLC2A14
